Paper: PMC3981572
Source: Rummagene, which extracts columns of genes from supplementary tables. Genes are given as human symbols even where the study used another organism, and not in the table's order.

Column: grsb-8-2014-097.nxml--HUGO_GENE_SYMBOL
Caption: and KLB was affected by the interaction of D × T (P < 0.05) (**Table 2**)  mRNA expression of FGF receptors and growth hormone signaling-related genes in cows (n = 6/treatment) fed a control diet (CON; 1.34 Mcal/kg of DM) or a moderate-energy diet (OVE; 1.62 Mcal/kg of DM) during the entire dry period−14FGFR1FGFR2FGFR3FGFR4KLB
Genes (57): ETFB, ACOX1, PCCA, NCOA3, DGAT2, RORA, MDH2, GPIHBP1, FGFR2, THRSP, PLIN2, NRIP1, PPARA, PDK4, APOB, PCK1, TGS1, HMGCS2, ETFDH, PPARGC1A, MTTP, KLB, SREBF1, FGFR1, FGFR3, LPIN1, MMUT, FGF21, CYB5A, MED1, PPARD, ABCD1, RXRA, GHR, NCOR2, IGF1, ABHD5, IGFALS, ACACA, MLYCD, CS, NCOA1, PDHA1, IGFBP1, PNPLA3, FGFR4, CARM1, ACADVL, DGAT1, APOA5, CRAT, SCD, PC, CPT1A, ANGPTL4, FABP1, CROT

Column: grsb-8-2014-097.nxml--GENE
Genes (5): FGFR2, FGFR3, FGFR4, FGFR1, KLB
